Paper: PMC8805714
Gene lists read by software from the paper's tables and supplementary files (Rummagene). Names were converted to human gene symbols, whatever the organism studied; row order is not kept.

Column: supp_gr.275636.121_Supplemental_Table_S5.xlsx-Pol_III-Unnamed_20
Caption: Supplemental Material
Genes (10): CRCP, POLR3A, POLR3B, POLR3C, POLR3D, POLR3F, POLR3G, POLR3GL, POLR3H, POLR3K

Column: supp_gr.275636.121_Supplemental_Table_S5.xlsx-Pol_II-Unnamed_20
Caption: Supplemental Material
Genes (7): POLR2B, POLR2C, POLR2D, POLR2G, POLR2I, POLR2J, POLR2L

Column: supp_gr.275636.121_Supplemental_Table_S5.xlsx-Pol_I-Unnamed_20; supp_gr.275636.121_Supplemental_Table_S3.xlsx-Sheet1-Pol_I_specific_subunit_genes; supp_gr.275636.121_Supplemental_Table_S3.xlsx-Sheet1-Unnamed_7; supp_gr.275636.121_Supplemental_Table_S4.xlsx-Pol_I-Unnamed_1
Caption: Supplemental Material
Genes (6): POLR1A, POLR1B, POLR1E, POLR1F, POLR1G, POLR1H

Column: supp_gr.275636.121_Supplemental_Table_S5.xlsx-RP-Unnamed_20
Caption: Supplemental Material
Genes (61): FAU, RACK1, RPL10A, RPL12, RPL13, RPL13A, RPL14, RPL18A, RPL19, RPL22L1, RPL26L1, RPL27, RPL27A, RPL28, RPL29, RPL3, RPL31, RPL32, RPL34, RPL36, RPL36AL, RPL37, RPL37A, RPL3L, RPL4, RPL5, RPL7A, RPL7L1, RPL8, RPL9, RPLP0, RPLP2, RPS10, RPS11, RPS12, RPS13, RPS14, RPS15A, RPS16, RPS17, RPS18, RPS19, RPS2, RPS20, RPS21, RPS23, RPS24, RPS25, RPS26, RPS27A, RPS27L, RPS28, RPS3, RPS3A, RPS5, RPS6, RPS7, RPS8, RPS9, RPSA, UBA52

Column: supp_gr.275636.121_Supplemental_Table_S3.xlsx-Sheet1-Pol_III_specific_subunit_genes; supp_gr.275636.121_Supplemental_Table_S3.xlsx-Sheet1-Unnamed_1; supp_gr.275636.121_Supplemental_Table_S4.xlsx-Pol_III-Unnamed_1
Caption: Supplemental Material
Genes (11): CRCP, POLR3A, POLR3B, POLR3C, POLR3D, POLR3E, POLR3F, POLR3G, POLR3GL, POLR3H, POLR3K

Column: supp_gr.275636.121_Supplemental_Table_S3.xlsx-Sheet1-Unnamed_4
Caption: Supplemental Material
Genes (9): POLR2A, POLR2B, POLR2C, POLR2D, POLR2G, POLR2I, POLR2J, POLR2K, POLR2L

Column: supp_gr.275636.121_Supplemental_Table_S3.xlsx-Sheet1-RP_genes; supp_gr.275636.121_Supplemental_Table_S3.xlsx-Sheet1-Unnamed_10
Caption: Supplemental Material
Genes (90): FAU, RACK1, RPL10, RPL10A, RPL10L, RPL11, RPL12, RPL13, RPL13A, RPL14, RPL15, RPL17, RPL18, RPL18A, RPL19, RPL21, RPL22, RPL22L1, RPL23, RPL23A, RPL24, RPL26, RPL26L1, RPL27, RPL27A, RPL28, RPL29, RPL3, RPL30, RPL31, RPL32, RPL34, RPL35, RPL35A, RPL36, RPL36A, RPL36AL, RPL37, RPL37A, RPL38, RPL39, RPL39L, RPL3L, RPL4, RPL41, RPL5, RPL6, RPL7, RPL7A, RPL7L1, RPL8, RPL9, RPLP0, RPLP1, RPLP2, RPS10, RPS11, RPS12, RPS13, RPS14, RPS15, RPS15A, RPS16, RPS17, RPS18, RPS19, RPS2, RPS20, RPS21, RPS23, RPS24, RPS25, RPS26, RPS27, RPS27A, RPS27L, RPS28, RPS29, RPS3, RPS3A, RPS4X, RPS4Y1, RPS4Y2, RPS5, RPS6, RPS7, RPS8, RPS9, RPSA, UBA52

Column: supp_gr.275636.121_Supplemental_Table_S4.xlsx-Pol_II-Unnamed_1
Caption: Supplemental Material
Genes (8): POLR2B, POLR2C, POLR2D, POLR2G, POLR2I, POLR2J, POLR2K, POLR2L

Column: supp_gr.275636.121_Supplemental_Table_S4.xlsx-RPs_all-Unnamed_1
Caption: Supplemental Material
Genes (68): FAU, RACK1, RPL10, RPL10A, RPL12, RPL13, RPL13A, RPL14, RPL17, RPL18, RPL18A, RPL19, RPL22, RPL22L1, RPL26L1, RPL27, RPL27A, RPL28, RPL29, RPL3, RPL31, RPL32, RPL34, RPL36, RPL36AL, RPL37, RPL37A, RPL39, RPL3L, RPL4, RPL41, RPL5, RPL7A, RPL7L1, RPL8, RPL9, RPLP0, RPLP2, RPS10, RPS11, RPS12, RPS13, RPS14, RPS15A, RPS16, RPS17, RPS18, RPS19, RPS2, RPS20, RPS21, RPS23, RPS24, RPS25, RPS26, RPS27A, RPS27L, RPS28, RPS3, RPS3A, RPS4X, RPS5, RPS6, RPS7, RPS8, RPS9, RPSA, UBA52

Column: supp_gr.275636.121_Supplemental_Table_S4.xlsx-RPs_Liver_subset-Unnamed_1
Caption: Supplemental Material
Genes (15): RPL12, RPL19, RPL22L1, RPL37, RPL4, RPL7L1, RPL9, RPS14, RPS18, RPS23, RPS26, RPS28, RPS4X, RPS7, RPSA
